Gene lists read by software from the paper's tables and supplementary files (Rummagene). Names were converted to human gene symbols, whatever the organism studied; row order is not kept.

Genes (22): DRAXIN, BCAN, CD200, NRP2, ROBO2, CD38, BMP4, THY1, CPM, RSPO1, MSTN, SCARA5, ADAM23, GFRA3, KYNU, LXN, NCAN, VWC2, MDGA1, NBL1, PLXNB1, TNR
Column: supplement_bbae428.docx-3-Symbol

Genes (9): PLXNB3, PLXNB1, MANF, LXN, TMPRSS5, SMPD1, BMP4, CD200, NBL1
Column: supplement_bbae428.docx-4-Symbol

Genes (26): RSPO1, TMPRSS5, VWC2, MANF, PLXNB3, SCARA5, ADAM23, GFRA3, ROBO2, NRP2, PLXNB1, BMP4, CPM, MDGA1, BCAN, KYNU, CD38, CD200, MSTN, DRAXIN, NCAN, LXN, NBL1, SMPD1, TNR, THY1
Column: supplement_bbae428.docx-5-Symbol

Paper: PMC11370639
